Gene lists read by software from the paper's tables and supplementary files (Rummagene). Names were converted to human gene symbols, whatever the organism studied; row order is not kept.

Genes (10): CD14, CD19, CD34, CD40, CD79A, ICAM1, ITGAM, NT5E, PTPRC, THY1
Column: pone.0240319.s003.docx-17-Quantitative_RT-PCR_data_for_validation_of_hMSC_phenotype_normalized_to_housekeeper_TBP_and_EIF2E2
Caption: positive cell frequency for quantifications (https://www.graphpad.com/quickcalcs/contingency2/). P values < 0.05 were considered statistically significant. **S1 Appendix**  Underlying data and descriptive statistics for all figures and experiments in accordance with PlosONE data transparency standards.(DOCX)  Click here for additional data file

Paper: PMC7537876
